Source: Rummagene, which extracts columns of genes from supplementary tables. Genes are given as human symbols even where the study used another organism, and not in the table's order.

Genes (7): ATF4, ATF6, DDIT3, HSPA5, HSPE1, LONP1, MAP1LC3A
Column: 12012_2026_10095_MOESM1_ESM.docx-1-Target_mRNA

Paper: PMC12852161
